Gene lists read by software from the paper's tables and supplementary files (Rummagene). Names were converted to human gene symbols, whatever the organism studied; row order is not kept.

Genes (34): ABLIM2 ANK1 ARRB1 ASTN1 BTG4 CALCR CDC20B COPZ2 CTDSP1 CTDSPL EGFL7 EVL FADS1 FGF13 FOCAD FSTL1 GABRE GPC1 GRID1 LMTK1 MCM7 MEST NFYC PANK1 PDE2A PRKCA PTPRN R3HDM1 RCL1 RNF130 SLIT2 SREBF2 TANGO2 VMP1
Column: elz002.nxml--Unnamed_2
Caption: cognate host genes and their expression correlation coefficients in specific cancer(s) are listed in **Table 1**  Summary of co-expression patterns between onco/ts-miRs and their host genes in specific cancer typesMIR1-1HGC1orf61MIR9-3HGDLEU2C13ORF25VMP1C9ORF3CTDSPL–,–CTDSP1NFYCSREBF2BTG4ABLIM2RCL1MCM7PANK1MIR100HG0.77**EGFL7R3HDM1MIR137HGPDE2AGPC1COPZ2PTPRNOvarian cancerMIR155HGMIR181A1HGCervical cancerTANGO2ARANB2FSTL1MIR210HGSLIT2Breast cancerGABREProstate cancerARRB1MEST0.79**AATKRNF1300.28**EVLGRID1CDC20B0.09, −0.25**ANK1ASTN1CALCRFOCADFGF130.67**PRKCAFADS1

Paper: PMC6609535
